Paper: PMC13812740
Source: Rummagene, which extracts columns of genes from supplementary tables. Genes are given as human symbols even where the study used another organism, and not in the table's order.

Column: Supplementaryfile1.docx-1-Symbol
Genes (88): MPDZ, ACTN2, CTNNA3, LLGL1, RAC1, YBX3, ACTN4, SPTA1, PARD6B, CD99, HPRT1, CLDN18, SPTAN1, CLDN15, MARK2, TJAP1, MAP3K20, ASH1L, JAM2, CLDN1, B2M, TJP2, SYMPK, CLDN2, CLDN10, CLDN11, PTEN, PRKCI, RHOA, CLDN14, F11R, SPTB, HCLS1, PECAM1, TIAM1, CGN, ARHGEF2, GAPDH, ILK, CLDN19, CTNNA2, CTNNA1, ESAM, LLGL2, CRB1, PALS1, CLDN16, CLDN7, CLDN17, PRKCZ, VAPA, ICAM2, CSNK2A1, JAM3, TJP3, RPLP0, CDC42, CRB3, MAGI1, ACTB, OCLN, CLDN9, TJP1, CDK4, PATJ, CASK, CTTN, CSNK2B, PARD3, MAGI2, SMURF1, AFDN, CTNNB1, EPB41, CLDN8, CLDN5, CSNK2A2, IGSF5, CLDN12, ICAM1, AMOTL1, ACTN1, GNAI1, CLDN4, PARD6A, CLDN3, CLDN6, ACTN3

Column: Supplementaryfile1.docx-3-Unnamed_0
Genes (83): JAM3, PATJ, SMURF1, CLDN1, CRB3, PARD3, HCLS1, CSNK2B, LLGL2, ACTN2, CTNNA1, TJP1, CLDN18, CLDN16, CASK, CLDN8, LLGL1, ACTN1, CTNNB1, CTTN, AMOTL1, PRKCZ, CLDN4, PECAM1, YBX3, CLDN19, PARD6A, CD99, F11R, SYMPK, IGSF5, CLDN2, TJP2, CDK4, CRB1, MARK2, CGN, JAM2, MAP3K20, CLDN6, CLDN14, ESAM, ARHGEF2, CLDN15, CTNNA3, ILK, RHOA, PRKCI, GNAI1, CTNNA2, CDC42, PARD6B, SPTB, MAGI1, PALS1, ACTN4, ICAM1, SPTAN1, CLDN9, TIAM1, OCLN, ICAM2, PTEN, VAPA, ACTN3, CLDN11, MAGI2, CSNK2A2, CLDN5, TJAP1, CLDN7, CSNK2A1, CLDN3, CLDN12, CLDN10, RAC1, EPB41, AFDN, SPTA1, TJP3, ASH1L, CLDN17, MPDZ
